Gene lists read by software from the paper's tables and supplementary files (Rummagene). Names were converted to human gene symbols, whatever the organism studied; row order is not kept.

Genes (13): PSMD1, RPS13, RPS15, RPS16, RPS17, RPS18, RPS19, RPS20, RPS21, RPS23, RPS24, RPS25, RPS5
Column: nutrients-15-00451.nxml--Statement

Paper: PMC9861671
